Paper: PMC5412400
Source: Rummagene, which extracts columns of genes from supplementary tables. Genes are given as human symbols even where the study used another organism, and not in the table's order.

Column: ijms-18-00816.nxml--Gene_Name
Caption: of genes involved directly or indirectly in the CoQ10 synthesis pathway. As shown in **Table 1**  Effect of Cr(VI) on the expression of genes involved in the CoQ10 biosynthesis pathway in L-02 hepatocytesPDSS1PDSS2COQ2COQ3COQ4COQ5COQ6COQ7ADCK3ADCK4COQ9COQ10ACOQ10BAPTXETFDHBRAFPMVKMVDMVK
Genes (19): ETFDH PDSS1 COQ5 BRAF COQ4 COQ2 COQ9 COQ7 COQ10B MVK APTX COQ10A COQ6 COQ8B PMVK COQ3 PDSS2 COQ8A MVD
